Paper: PMC5418723
Gene lists read by software from the paper's tables and supplementary files (Rummagene). Names were converted to human gene symbols, whatever the organism studied; row order is not kept.

Column: 13018_2017_Article_567.nxml--Gene
Caption: in iTRAQ ratios and the characteristics of the proteotypic peptides for each protein (Table **3**)  iTRAQ proteomics directed SRM candidate selectionIBSPBGLAPOMDCOL1A2COL5A1ALPLLPIN2RRP12SRM-23SRM-24TRAF3PPM1J
Genes (10): RRP12, COL5A1, TRAF3, LPIN2, OMD, PPM1J, ALPL, COL1A2, IBSP, BGLAP
